Paper: PMC3002960
Gene lists read by software from the paper's tables and supplementary files (Rummagene). Names were converted to human gene symbols, whatever the organism studied; row order is not kept.

Column: mv-v16-2718.nxml--Gene_category
Caption: A summary of the screened genes grouped by selection criteria is shown in **Table 1**  Genes sequenced and missense variants detected by Sanger sequencing in 8 macular telangiectasia probandsVascular / angiogenicAGGF1ANG1DKK1FZD4HIF1ALRP5NDPPEDFTHBS1TIE2VHLExpression microarrayAGTRL1APLNCFBLRG1PLVAPMacular pigmentGSTP1SCARB1Genes under suggestive linkage peaksCCM2IGFBP3SSPNTGFB2Disease related genesAGTR1ALDH3A2OXGR1SUCNR1VLDLR
Genes (26): AGGF1, AGTR1, ALDH3A2, APLN, APLNR, CCM2, CFB, DKK1, FZD4, GSTP1, HIF1A, IGFBP3, LRG1, LRP5, NDP, OXGR1, PLVAP, SCARB1, SERPINF1, SSPN, SUCNR1, TEK, TGFB2, THBS1, VHL, VLDLR
